Paper: PMC8114082
Source: Rummagene, which extracts columns of genes from supplementary tables. Genes are given as human symbols even where the study used another organism, and not in the table's order.

Column: Table_1.XLSX-Sheet1-Antigen
Caption: according to the manufacturer’s instructions. Primary antibodies used in this study are listed in **Supplementary Table 1**  Click here for additional data file
Genes (31): ARL13B ARR3 ARRB1 ASCL1 BSN CALB1 CALB2 CRX CYCS EBF3 GFAP GNAT1 GUCY2D ID1 NR2E3 OPN1SW OTX2 PDE6B PRKCA PROX1 PRPH RCVRN RHO RLBP1 SCGN SLC1A3 SOX2 SOX8 STX1A SYP VSX2
